Source: Rummagene, which extracts columns of genes from supplementary tables. Genes are given as human symbols even where the study used another organism, and not in the table's order.

Genes (15): AKR1C3, ARID1A, DAXX, DNAJA1, FKBP4, HSD17B11, HSD17B4, HSD17B8, MED30, RAN, RB1, SGPL1, TGFB1I1, THRAP3, UBE3A
Column: 41419_2023_6397_MOESM7_ESM.xlsx-Figure_1c-Gene_name
Caption: Among these changes, DDR proteins such as MX1, PRKDC, BMX and APOA4 were upregulated [**3**]  Supplementary dataset 3

Genes (13): AKR1C3, ARID1A, DNAJA1, FKBP4, HSD17B11, HSD17B4, MED30, RAN, RB1, SGPL1, TGFB1I1, THRAP3, UBE3A
Column: 41419_2023_6397_MOESM7_ESM.xlsx-Figure_1c-ENSG
Caption: Among these changes, DDR proteins such as MX1, PRKDC, BMX and APOA4 were upregulated [**3**]  Supplementary dataset 3

Genes (40): ABRAXAS1, BABAM1, BABAM2, BRCC3, CDK2, CDK5RAP3, CUL4A, CUL4B, DDB1, DGKZ, DNAJA1, FBXO6, GIGYF2, H2AX, MAPK14, MAPKAPK2, MDC1, MRE11, MRPS35, MSH2, NBN, PARP1, PCNA, PNKP, PTPN11, RBM38, RBX1, RFC2, RFC4, RFC5, RPA1, RPA2, RPA3, RPS27A, RPS27L, SP100, TAOK1, TAOK3, TIPRL, UIMC1
Column: 41419_2023_6397_MOESM10_ESM.xlsx-Figure_4j-Gene_name
Caption: proteome analysis that revealed mainly decreased expression of DDR-related proteins (Fig. 4j, Supplementary dataset **6**)  Supplementary dataset 6

Genes (39): ABRAXAS1, BABAM1, BABAM2, BRCC3, CDK2, CDK5RAP3, CUL4A, CUL4B, DDB1, DGKZ, DNAJA1, FBXO6, GIGYF2, H2AX, MAPK14, MAPKAPK2, MRE11, MRPS35, MSH2, NBN, PARP1, PCNA, PNKP, PTPN11, RBM38, RBX1, RFC2, RFC4, RFC5, RPA1, RPA2, RPA3, RPS27A, RPS27L, SP100, TAOK1, TAOK3, TIPRL, UIMC1
Column: 41419_2023_6397_MOESM10_ESM.xlsx-Figure_4j-ENSG
Caption: proteome analysis that revealed mainly decreased expression of DDR-related proteins (Fig. 4j, Supplementary dataset **6**)  Supplementary dataset 6

Genes (85): AHSG, AIMP1, ALOX15, ANXA1, APCS, APOC3, C3, C4A, CAMK1D, CAMK4, CCL5, CD14, CHUK, CXCR1, EPHX2, F11R, FN1, FPR2, HP, ICAM1, IFI16, IKBKB, IKBKG, IL18, ITCH, ITGAL, KNG1, LBP, LIPA, LTB4R, LXN, LY75, LYN, MAP2K3, MGLL, MIF, MMP25, MYD88, NAIP, NFAM1, NFKB2, NMI, OLR1, ORM1, PARP4, PF4, PF4V1, PIK3CB, PIK3CD, PIK3CG, PLAA, PLGRKT, PLSCR1, PPBP, PRCP, PRDX5, PRKCQ, PTGS1, PXK, PYCARD, RAC1, RARRES2, RBPJ, REL, RPS6KA4, RPS6KA5, S100A12, S100A8, S100A9, SELP, SERPINA1, SERPINF2, SIGIRR, STAT3, TBK1, TGFB1, THBS1, THEMIS2, TLR2, TLR8, TNFAIP6, TNIP1, TNIP2, TSPAN2, VNN1
Column: 41419_2023_6397_MOESM6_ESM.xlsx-Figure_1b-Gene_name
Caption: and there were no proteins consistently upregulated in all samples (Fig. 1b, Supplementary dataset **2**)  Supplementary dataset 2

Genes (77): AHSG, AIMP1, ALOX15, ANXA1, APCS, APOC3, C3, CAMK1D, CAMK4, CD14, CHUK, CXCR1, EPHX2, F11R, FN1, FPR2, HP, ICAM1, IFI16, IKBKB, IKBKG, IL18, ITCH, ITGAL, KNG1, LBP, LIPA, LTB4R, LXN, LYN, MAP2K3, MGLL, MMP25, MYD88, NFAM1, NFKB2, NMI, OLR1, ORM1, PARP4, PF4, PF4V1, PIK3CB, PIK3CD, PIK3CG, PLAA, PLGRKT, PLSCR1, PPBP, PRCP, PRDX5, PRKCQ, PTGS1, PXK, PYCARD, RAC1, RARRES2, RBPJ, REL, S100A12, S100A8, S100A9, SELP, SERPINA1, SIGIRR, STAT3, TBK1, TGFB1, THBS1, THEMIS2, TLR2, TLR8, TNFAIP6, TNIP1, TNIP2, TSPAN2, VNN1
Column: 41419_2023_6397_MOESM6_ESM.xlsx-Figure_1b-ENSG
Caption: and there were no proteins consistently upregulated in all samples (Fig. 1b, Supplementary dataset **2**)  Supplementary dataset 2

Genes (23): BCL10, CASP1, CHI3L1, IL18, IRAK3, JAK2, MAPK3, NLRC4, PNP, PRKCD, PYCARD, RAB1A, RBPJ, RFTN1, RPS6KA4, RPS6KA5, STAT3, STAT6, STOML2, TLR2, TNFAIP8, TNIP2, TRAF6
Column: 41419_2023_6397_MOESM9_ESM.xlsx-Figure_2b-Gene_name
Caption: an overall increase in proteins, including STAT3, IL18 and TLR2 (Fig. 2b, Supplementary dataset **5**)  Supplementary dataset 5

Genes (21): BCL10, CASP1, CHI3L1, IL18, IRAK3, JAK2, MAPK3, NLRC4, PNP, PRKCD, PYCARD, RAB1A, RBPJ, RFTN1, STAT3, STAT6, STOML2, TLR2, TNFAIP8, TNIP2, TRAF6
Column: 41419_2023_6397_MOESM9_ESM.xlsx-Figure_2b-ENSG
Caption: an overall increase in proteins, including STAT3, IL18 and TLR2 (Fig. 2b, Supplementary dataset **5**)  Supplementary dataset 5

Genes (44): B2M, CAMK2D, CAMK2G, CD44, GBP1, GBP2, HCK, HLA-A, HLA-B, HLA-C, HLA-DPA1, HLA-DPB1, HLA-DQB1, HLA-DRA, HLA-DRB1, HLA-DRB3, HLA-E, HLA-F, ICAM1, IFI30, IL18, IRF2, IRF3, IRF5, IRF9, JAK1, JAK2, LILRB1, OAS2, OAS3, PML, PRKCD, PTPN1, PTPN11, PTPN6, RUNX3, SP100, STAT1, SUMO1, TRIM21, TRIM22, TRIM25, TRIM26, TRIM38
Column: 41419_2023_6397_MOESM8_ESM.xlsx-Figure_2a-Gene_name
Caption: a major decrease and a specific increase of IFNβ-induced OAS3 (Fig. 2a, Supplementary dataset **4**)  Supplementary dataset 4

Genes (34): CAMK2D, CAMK2G, CD44, GBP1, GBP2, HCK, HLA-A, HLA-B, HLA-C, HLA-DRB1, ICAM1, IFI30, IL18, IRF2, IRF3, IRF5, IRF9, JAK1, JAK2, OAS2, OAS3, PML, PRKCD, PTPN1, PTPN11, PTPN6, RUNX3, SP100, STAT1, SUMO1, TRIM21, TRIM22, TRIM25, TRIM38
Column: 41419_2023_6397_MOESM8_ESM.xlsx-Figure_2a-T_ENSG
Caption: a major decrease and a specific increase of IFNβ-induced OAS3 (Fig. 2a, Supplementary dataset **4**)  Supplementary dataset 4

Genes (69): ADAR, APCS, APOA4, APOBEC3C, APOL1, APP, BMX, BRK1, C1R, C1S, C4A, C4BPA, C9, CAMK4, CAPZA1, CD3G, CDKN1B, CFD, CREBBP, CTSB, DDX60, DEFA3, DHX36, EIF2AK2, FCGR3A, FES, GRAP2, ICAM3, IRAK4, IRF3, ISG15, ITCH, LAT2, LBP, LYST, MAP2K6, MAPK1, MAVS, MX1, MYO1C, NCKIPSD, NFKB2, OTULIN, PADI4, PGLYRP2, PLCG2, POLR1C, PRKAR2B, PRKCA, PRKCQ, PRKDC, PROS1, PSMD1, PSMD5, REL, RIPK3, RPS6KA2, S100B, SIGLEC14, SRC, STING1, TAB1, TKFC, TLR2, TREML1, TRIM4, UBE2L6, VNN1, VTN
Column: 41419_2023_6397_MOESM5_ESM.xlsx-Figure_1a-Gene_name
Caption: revealed variable changes in innate immune response in leukocytes from individuals with CAIS (Fig. **1**)  Supplementary dataset 1

Genes (66): ADAR, APCS, APOA4, APOBEC3C, APOL1, APP, BMX, BRK1, C1R, C1S, C4BPA, C9, CAMK4, CAPZA1, CD3G, CDKN1B, CREBBP, CTSB, DDX60, DEFA3, DHX36, EIF2AK2, FCGR3A, FES, GRAP2, ICAM3, IRAK4, IRF3, ISG15, ITCH, LAT2, LBP, LYST, MAP2K6, MAPK1, MAVS, MX1, MYO1C, NCKIPSD, NFKB2, OTULIN, PGLYRP2, PLCG2, POLR1C, PRKAR2B, PRKCA, PRKCQ, PRKDC, PROS1, PSMD1, PSMD5, REL, RIPK3, RPS6KA2, S100B, SIGLEC14, SRC, STING1, TAB1, TKFC, TLR2, TREML1, TRIM4, UBE2L6, VNN1, VTN
Column: 41419_2023_6397_MOESM5_ESM.xlsx-Figure_1a-ENSG
Caption: revealed variable changes in innate immune response in leukocytes from individuals with CAIS (Fig. **1**)  Supplementary dataset 1

Paper: PMC10784536
